Paper: PMC5851982
Source: Rummagene, which extracts columns of genes from supplementary tables. Genes are given as human symbols even where the study used another organism, and not in the table's order.

Column: 41398_2018_114_MOESM1_ESM.docx-0-Gene; 41398_2018_114_MOESM1_ESM.docx-1-Gene
Caption: Lafaille et al.44. More detailed information can be found in the original papers42,44 and **supplementary material**  SUPPLEMENTAL MATERIA(DOCX 1968 kb)
Genes (5): CNTN4, GATAD2A, MMP16, PSMA4, TCF4

Column: 41398_2018_114_MOESM1_ESM.docx-4-Symbol
Caption: Lafaille et al.44. More detailed information can be found in the original papers42,44 and **supplementary material**  SUPPLEMENTAL MATERIA(DOCX 1968 kb)
Genes (41): ADAMTSL3, ATP2A2, BCL11B, CACNA1C, CACNB2, CEP170, CHRNA3, CHRNA5, CHRNB4, CLCN3, CLP1, CNKSR2, CNTN4, DRD2, ETF1, FES, FURIN, GNL3, GPM6A, GRIA1, GRIN2A, HCN1, IREB2, ITIH3, KCNJ13, MAN2A1, NEK4, PBRM1, PRKD1, PSMA4, PSMD6, PTPRF, SEPTIN3, SERPING1, SFMBT1, SLC35G2, SMG6, STAG1, TCF4, VRK2, ZNF536

Column: 41398_2018_114_MOESM1_ESM.docx-6-Gene
Caption: Lafaille et al.44. More detailed information can be found in the original papers42,44 and **supplementary material**  SUPPLEMENTAL MATERIA(DOCX 1968 kb)
Genes (50): ADNP, BACE1, BRD4, CDS1, CHD9, DCP2, DCUN1D4, DNAJB14, DNM1, EPHB2, FAM216A, FLRT2, FLRT3, GNB4, H2AC17, H3C7, HRC, HS3ST2, HTR2A, KALRN, KATNB1, KIFBP, LYRM1, MAGI1, MLXIP, MMP16, NCAPH2, NEO1, P4HB, PAX3, PCDHA8, PFKL, PIGK, PSMD3, RAB28, RAB31, RBBP6, RIMS2, RNF181, RTN4, SAV1, SDF2, SEPHS1, SLC24A4, SLIT2, SP3, TNIP2, UBE2B, UCHL1, ZDHHC5

Column: 41398_2018_114_MOESM1_ESM.docx-7-GENE
Caption: Lafaille et al.44. More detailed information can be found in the original papers42,44 and **supplementary material**  SUPPLEMENTAL MATERIA(DOCX 1968 kb)
Genes (83): ACD, ACTR5, ANP32E, ARHGAP1, ARL3, ATP2A2, ATXN7, BCL9, BOLL, CACNB2, CD14, CDC25C, CENPM, CENPT, CHRNA3, CHRNA5, CHRNB4, CKB, CTNNA1, CTNND1, DUS2, EGR1, EP300, EPC2, ERCC4, GATAD2A, GPM6A, GSDME, H2BC11, H2BC13, HARS1, HIRIP3, HSPD1, HSPE1, IK, INA, INO80E, IREB2, KCNV1, KDM4A, KMT5A, LRP1, MAD1L1, MEF2C, MMP16, MTRFR, MYO18B, NAB2, NCAN, NLGN4X, NRGN, OGFOD2, OSBPL3, OTUD7B, PBRM1, PCDHA1, PCDHA2, PCDHA3, PCDHA4, PCDHA5, PCDHA6, PCDHA7, PCDHA8, PCDHA9, PLAA, PLEKHO1, PRKD1, PSKH1, PSMA4, PSMB10, PTN, RRAS, SERPING1, SHMT2, SLC12A4, SREBF1, SREBF2, TCF20, TCF4, TLE1, TSSK6, VRK2, ZMAT2

Column: 41398_2018_114_MOESM1_ESM.docx-8-Gene
Caption: Lafaille et al.44. More detailed information can be found in the original papers42,44 and **supplementary material**  SUPPLEMENTAL MATERIA(DOCX 1968 kb)
Genes (15): ABCB9, BAG5, DUS2, ENDOG, GATAD2A, IRF3, KCTD13, NMB, NMRAL1, PCCB, PSMA4, RERE, SF3B1, SNX19, ZDHHC5

Column: 41398_2018_114_MOESM1_ESM.docx-10-Gene_Name
Caption: Lafaille et al.44. More detailed information can be found in the original papers42,44 and **supplementary material**  SUPPLEMENTAL MATERIA(DOCX 1968 kb)
Genes (57): AKT3, ANKRD44, ASPHD1, BCL11B, BRINP2, C11orf87, CACNA1I, CALHM2, CHRM4, CNTN4, CSMD1, DGKI, DGKZ, DOC2A, DRD2, ELAPOR2, FUT9, GPM6A, GRAMD1B, GRIA1, GRIN2A, GRM3, HCN1, IGSF9B, INA, KCNB1, KCNV1, KCTD13, LRRN3, LUZP2, MAPK3, MBD5, MMP16, NCAN, NGEF, NRGN, PCDHA10, PCDHA5, PCDHAC2, PITPNM2, PLCB2, PLCH2, PLCL1, PPP1R13B, PPP1R16B, R3HDM2, REEP2, RGS6, RIMS1, SEPTIN3, SLC35G2, SLC45A1, SNAP91, TCF4, TRANK1, ZC3H7B, ZNF804A
